Paper: PMC4394589
Source: Rummagene, which extracts columns of genes from supplementary tables. Genes are given as human symbols even where the study used another organism, and not in the table's order.

Column: 12864_2015_1475_MOESM3_ESM.xlsx-TF_Connectivity-Unnamed_1
Genes (35): FOXO3, ETS2, IRF9, STAT3, IRF7, TBX20, HIRA, CREB1, STAT5B, NR1H4, IRF8, SLC6A3, HIF1A, NKRF, CC2D1A, STAT2, STAT1, MYC, GATA1, IRF2, STAT6, IRF1, SPI1, SOX2, SP1, ELF1, ZNF148, TRIM25, LHX2, JUN, STAT5A, IRF3, EGR1, FOXP3, ETS1

Column: 12864_2015_1475_MOESM3_ESM.xlsx-TF_Networks-Unnamed_1
Genes (20): STAT1, IRF7, CREB1, FOXP2, MYC, PPARG, IRF8, SPI1, STAT2, ZNF143, STAT3, STAT6, LHX2, HIF1A, GATA1, JUN, IRF1, NFKB1, SP1, NANOG
